Paper: PMC5662566
Source: Rummagene, which extracts columns of genes from supplementary tables. Genes are given as human symbols even where the study used another organism, and not in the table's order.

Column: 41598_2017_Article_14800.nxml--RVFV_vs_Mock_Infected_Upregulated_Genes_at_18_hours
Caption: genes (ISGs) involved in the innate immune response. The most highly upregulated gene at **1**  Top genes up- and down-regulated and downregulated in RVFV infection at 18 hpiGenesFold ChangeIFIT2OASLFAPIFIT1IFIT3IFIH1RSAD2SCN3AARHGAP15SEMA3DSLC24A2ACVR1CUSP44MGAMATF3KLF4OAS2SLC1A3HERC5IFNB1RVFV vs Mock Infected Downregulated Genes at 18 hoursHIST1H1DID3STC2MED22HIST1H2BDCDCA4PIM1CBX8ARL4CTMSB10TMEM60NXT1POP7HILPDASLC38A2MIR17HGMSH6CKS2LSM11HYLS1
Genes (39): SLC1A3, ID3, HERC5, H2BC5, PIM1, IFIH1, TMEM60, SLC38A2, SLC24A2, OASL, TMSB10, SEMA3D, IFNB1, H1-3, CDCA4, CKS2, LSM11, NXT1, POP7, ACVR1C, RSAD2, ATF3, FAP, MED22, ARL4C, MSH6, OAS2, IFIT2, IFIT1, CBX8, SCN3A, ARHGAP15, IFIT3, USP44, HILPDA, HYLS1, KLF4, STC2, MGAM
